Source: Rummagene, which extracts columns of genes from supplementary tables. Genes are given as human symbols even where the study used another organism, and not in the table's order.

Genes (12): APEX1, ARID1A, KDM6B, KDR, KRAS, MME, NOS3, RAPGEF3, SELE, SERPINE2, TBL1XR1, TBX3
Column: 12920_2021_Article_974.nxml--Symbol
Caption: of five pathways TBL1XR1 is active, and GPS2 gets involved in two pathways. Table **7**  The plausible driver genes involved in the proposed main pathways related to MBCAChromatin organizationNCOR1HDAC3aTBL1XR1SIRT4ABATaKRASGRIN1aPLCB1aCACNA1EPRKCGKPNA2aGPS2SIN3AACTBKDM6BPRMT1

Genes (16): ABAT, ACTB, CACNA1E, GPS2, GRIN1, HDAC3, KDM6B, KPNA2, KRAS, NCOR1, PLCB1, PRKCG, PRMT1, SIN3A, SIRT4, TBL1XR1
Column: 12920_2021_Article_974.nxml--PPDMB

Genes (40): AKT1, ARID1A, ARID1B, ATM, BAP1, BARD1, BRCA1, BRCA2, BRIP1, CASP8, CCND1, CDH1, CDKN1B, CHEK2, CTCF, EP300, ERBB2, ESR1, ETV6, FLNA, FOXA1, GATA3, IRS4, KRAS, MAP2K4, MAP3K1, MAP3K13, NCOR1, NOTCH1, NTRK3, PALB2, PBRM1, PIK3CA, PPM1D, RB1, SMARCD1, TBX3, TP53, ZFHX3, ZMYM3
Column: 12920_2021_974_MOESM4_ESM.xls-Table_S4-EARN_an_ensemble_machine_learning_algorithm_to_predict_driver_genes_in_metastatic_breast_cancer
Caption: [see further details for training genes in Additional file 3: Methods and Additional file **4**]  Additional file 4: Table S4–S7. List of positive/negative gene set for BRCA and MBCA. Table S8–S10. Homo_sapiens genes for BRCA and MBCA

Genes (2119): A4GALT, A4GNT, AAGAB, AANAT, ABHD1, ABHD14A-ACY1, ABHD14B, ABHD15, ABHD17A, ABHD17B, ABHD5, ABHD6, ABHD8, ACADL, ACAP3, ACBD6, ACBD7, ACER1, ACOT1, ACOT12, ACOT13, ACOT7, ACTL10, ACVRL1, ACY3, ADAMTSL5, ADAP1, ADAT1, ADGRF4, ADH4, ADI1, ADIG, ADIPOR1, ADK, ADPRM, ADRA1B, AEN, AGA, AGPAT1, AGPAT5, AGTRAP, AHDC1, AHSG, AIF1, AIMP1, AIMP2, AIPL1, AIRE, AK2, AKAP7, AKIP1, AKIRIN2, AKR1B1, AKR1B15, AKR7A2, AKR7A3, AKR7L, AKT1S1, ALDH1A2, ALDH1B1, ALDH6A1, ALG14, ALG9, AMH, AMMECR1, AMN, AMOTL2, AMPD2, AMT, AMTN, AMY1C, ANAPC10, ANAPC2, ANKDD1B, ANKEF1, ANKHD1, ANKLE1, ANKRD18B, ANKRD20A1, ANKRD39, ANKRD65, ANKS3, ANTXR2, ANTXRL, ANXA8, AP1AR, AP1M1, AP1S2, AP2S1, AP3S1, AP4S1, AP5Z1, APEH, APOA5, APOC1, APOC2, APOC4, APOD, APOL1, APOL4, APOLD1, APOO, AQP4, AQP7, AQP9, ARC, ARF4, ARGFX, ARHGAP11B, ARHGEF35, ARHGEF37, ARK2C, ARL10, ARL14EP, ARL16, ARL5A, ARL6, ARL6IP1, ARL6IP4, ARL8B, ARL9, ARPC4, ARRB2, ARSA, ARSI, ART3, ART4, ARX, ASAH1, ASAH2B, ASB11, ASB8, ASCL1, ASCL3, ASPDH, ASRGL1, ATE1, ATF7, ATG9B, ATOH7, ATP1B2, ATP6AP2, ATP6V0C, ATP6V1G1, ATP6V1G2, ATXN1L, ATXN7L3B, AUH, AVEN, AVPR1A, AZIN2, B3GALT1, B3GAT2, B3GAT3, B3GNT6, B4GALNT1, B4GALT2, B9D2, BAALC, BARHL1, BASP1, BATF, BBLN, BBS12, BCAS4, BCL2L15, BCL7B, BCL7C, BEST4, BET1L, BHLHE40, BIVM, BKGD, BLOC1S5, BLVRB, BMAL2, BMP8A, BMP8B, BNIP1, BOD1L2, BOLA3, BPI, BPIFA1, BPNT1, BRAT1, BRI3, BRI3BP, BRK1, BTF3L4, BTG4, BUD31, C11orf87, C12orf42, C12orf57, C15orf61, C15orf62, C16orf46, C16orf90, C17orf107, C17orf58, C19orf33, C19orf38, C1QB, C1QL1, C1QTNF5, C1QTNF6, C1orf115, C1orf210, C1orf216, C1orf54, C1orf56, C2, C20orf141, C20orf203, C22orf31, C2orf72, C2orf80, C3orf62, C4A, C4orf33, C5orf24, C5orf46, C5orf63, C6orf47, C7orf33, C8G, C9orf153, CA3, CA5B, CA6, CA7, CA8, CAAP1, CABP1, CABP4, CACNG2, CACNG6, CALB2, CALHM3, CALML5, CAMK1D, CAMK2N2, CAMLG, CAPSL, CARD18, CARS2, CARTPT, CASP4, CAV3, CBLL1, CBLN2, CBLN3, CCDC122, CCDC124, CCDC127, CCDC149, CCDC152, CCDC160, CCDC167, CCDC43, CCDC51, CCDC59, CCDC71L, CCDC85B, CCDC86, CCK, CCL15, CCL25, CCL28, CCL4, CCNP, CCR3, CCS, CD164L2, CD2BP2, CD302, CD320, CDC14B, CDC25A, CDC42EP2, CDC42SE2, CDC50B, CDCP2, CDIPT, CDK5R1, CDKL2, CDPF1, CDR2L, CDSN, CEACAM19, CEBPE, CELA3A, CENPH, CENPP, CENPQ, CEP15, CEP55, CEP57L1, CEPT1, CERS4, CES2, CES4A, CFAP126, CFAP141, CFAP276, CFAP418, CFAP90, CFD, CGB5, CGB8, CGREF1, CH25H, CHAC1, CHAD, CHCHD10, CHLSN, CHMP1A, CHMP2A, CHMP4A, CHMP4C, CHMP5, CHMP6, CHRDL2, CHRFAM7A, CHST13, CHST4, CIB2, CIB3, CIDEC, CILP2, CIMAP1C, CIMAP3, CIMIP2C, CIMIP5, CIMIP7, CIPC, CISD1, CISH, CKM, CLCF1, CLDN14, CLDN20, CLDND2, CLEC11A, CLEC2B, CLEC3A, CLN5, CLN6, CLPB, CLPS, CLPSL2, CLTA, CMA1, CMC1, CMTM4, CMTM8, CNEP1R1, CNN2, CNOT7, CNPY4, CNR2, CNTD1, CNTF, COA8, COL8A2, COLEC11, COLGALT1, COMMD3, COMMD6, COPE, COPS4, COPS6, COPS7A, COPZ2, COQ10A, COQ10B, COQ2, COQ4, COQ7, CORO1B, COX11, COX17, COX4I2, COX5A, COX5B, COXFA4L2, CPA3, CPLX3, CPO, CPOX, CRB2, CRBN, CREG1, CRH, CRIP1, CRIP2, CRIP3, CRIPT, CRISP3, CRLF1, CRYBB3, CRYGA, CRYGB, CSAG2, CSDC2, CSF2, CSNK1G1, CSRP2, CSRP3, CST11, CST2, CST7, CT55, CT83, CTAG2, CTBS, CTNNBIP1, CTRL, CTSW, CUEDC1, CUEDC2, CX3CL1, CXCL11, CXCL13, CXCL16, CXCL9, CXXC1, CYB561, CYB561A3, CYB5D2, CYP2R1, CYS1, CYSTM1, DACT3, DAOA, DAP, DBF4, DBI, DCLRE1A, DCTPP1, DDI2, DDO, DDTL, DDX19A, DECR1, DEDD, DEDD2, DEF8, DEFA3, DEFA4, DEFB114, DEFB121, DEFB123, DEFB127, DEFB128, DEFB132, DEFB4A, DENND6B, DERL3, DES, DHDH, DHH, DHRS3, DHRS9, DIMT1, DLGAP3, DLK2, DLX1, DLX3, DMRT1, DMRTA2, DMTF1, DMTN, DNAAF19, DNAJB12, DNAJC17, DNAJC25, DNAJC30, DNAJC4, DNAJC5, DNAJC8, DNASE2, DNASE2B, DOC2B, DOK4, DOK6, DPEP2, DPF1, DPH7, DPM2, DPM3, DPP7, DPPA5, DPRX, DRAP1, DRAXIN, DRC12, DRC8, DUOXA2, DUSP23, DUSP4, DYNAP, DYNC1I2, DYNC2I2, DYNLRB1, E2F4, E2F5, EBPL, EEF2KMT, EFCAB10, EFHD1, EGLN2, EHF, EIF1, EIF3CL, EIF4E3, ELANE, ELMO3, ELMOD2, ELOF1, EMC10, EMC8, EMX1, EN2, ENHO, ENKD1, ENTPD8, EPCIP, EPDR1, EPGN, EPPIN-WFDC6, EPS8L2, EQTN, ERCC8, ERICH2, ERICH5, ERMN, ERVH48-1, ESRRA, ETFA, ETHE1, EVA1A, EVI2A, EVX1, EVX2, EXOC3L1, EXOC3L4, EXOSC10, EXOSC4, EXTL2, F12, FA2H, FABP4, FABP7, FADS3, FAHD1, FAM120AOS, FAM120B, FAM163B, FAM167B, FAM168A, FAM168B, FAM174B, FAM174C, FAM181A, FAM204A, FAM216A, FAM227A, FAM228B, FAM229B, FAM24B, FAM25A, FAM32A, FAM3A, FAM3D, FAM43A, FAM43B, FAM47E-STBD1, FAM86B1, FAM86B2, FAM89A, FAM8A1, FAXC, FBLIM1, FBLL1, FBP2, FBXL12, FBXL8, FBXO36, FBXO39, FBXO6, FBXO8, FBXO9, FBXW10B, FCF1, FCN3, FDCSP, FDXACB1, FDXR, FEM1C, FEZF1, FFAR2, FGF14, FGF16, FGF17, FGF20, FGF3, FGF9, FGFBP2, FGFBP3, FGL1, FIS1, FITM1, FIZ1, FJX1, FKBP1B, FKBP7, FKRP, FLACC1, FLT3LG, FLVCR2, FN3K, FNDC4, FNDC9, FOLR3, FOXD4L6, FOXI1, FOXI2, FOXP4, FRA10AC1, FREM3, FRG2, FRG2B, FRMD8, FRRS1L, FSAF1, FUOM, FUT4, FUT7, FXN, FXYD1, FXYD4, FXYD6-FXYD2, FZD8, GABARAPL2, GABRP, GAGE1, GAGE10, GALK1, GALM, GALNT4, GALP, GALR2, GAMT, GARIN6, GATAD1, GATC, GBX2, GCKR, GCLM, GCNT7, GCSAM, GDF11, GEM, GET3, GFI1B, GGCX, GGT7, GHRH, GID4, GINM1, GINS1, GINS2, GIPC2, GJB7, GJD3, GLDN, GLI4, GLOD5, GLRX5, GLYATL2, GMCL1, GNAL, GNG10, GNG11, GNG4, GNMT, GNPDA1, GNRHR, GOLGA6B, GOLGA7, GOLGA7B, GOLGA8A, GOLGA8B, GOLGA8G, GOLGA8Q, GORASP2, GOSR2, GOT1L1, GPANK1, GPBAR1, GPBP1, GPC1, GPC4, GPHA2, GPHB5, GPR119, GPR135, GPR137, GPR150, GPR171, GPR27, GPR31, GPR45, GPR52, GPR62, GPR82, GPX7, GREM1, GRIFIN, GRK5, GRPEL1, GRPEL2, GSC2, GSG1, GSG1L, GSKIP, GSTA3, GSTA4, GSTZ1, GTF2A1L, GTF2B, GTF2F2, GTF2H5, GTF3A, GTPBP1, GTPBP8, GUK1, GYPA, GYPC, GZMM, H1-0, H2AB1, H2AC25, H2AJ, H2BC1, H2BC13, H2BC14, H3C12, H4C3, H4C6, H4C7, HARBI1, HAUS1, HAUS3, HBA2, HBD, HBG2, HCST, HDDC3, HDGFL1, HECA, HEMK2, HENMT1, HERPUD2, HES4, HEXB, HEXIM1, HEY2, HGH1, HIF1AN, HIGD2B, HINT2, HINT3, HLA-DPA1, HLA-DQA1, HLA-DQB1, HLA-DRA, HMCN2, HMGN1, HMGXB4, HMOX2, HMSD, HNRNPA1L2, HOATZ, HOGA1, HOMER3, HOXA2, HOXA4, HOXB4, HOXB8, HOXC12, HOXD1, HOXD4, HPCA, HPDL, HPR, HR, HS3ST1, HS3ST6, HSBP1, HSBP1L1, HSCB, HSD17B13, HSF4, HSFX2, HSPB9, HTN3, HTR2B, HYKK, IAH1, IAPP, ICAM2, ICMT, ICOSLG, IDUA, IER3, IFFO2, IFI44L, IFIT1B, IFITM10, IFITM2, IFITM5, IFNA6, IFNGR2, IFNL2, IFNLR1, IFNW1, IFT20, IFT57, IGFALS, IGFBP6, IGFBPL1, IGFL4, IGFLR1, IGIP, IGLL1, IL20, IL20RB, IL26, IL27, IL3, IL36G, IL38, INA, ING2, INHBE, INIP, INO80B, INO80E, INPP5K, INS-IGF2, INSIG1, INSL4, IQCF3, IQCF5, IQCJ, ISCU, ISL2, ISOC1, IST1, ISY1-RAB43, ITPKA, IZUMO2, JAM2, JKAMP, JMJD7, JTB, JUNB, KBTBD13, KCNE2, KCNG2, KCNG3, KCNJ4, KCNK17, KCNK6, KCNK7, KCNMB4, KCNS1, KCTD11, KCTD15, KCTD17, KCTD4, KCTD5, KCTD7, KDELR2, KDF1, KHDC1, KHNYN, KIAA2012, KLF1, KLHDC8A, KLHL33, KLHL35, KLHL42, KLLN, KLRB1, KLRC2, KLRG1, KNOP1, KPLCE, KRCC1, KRT16, KRT37, KRTAP10-12, KRTAP10-3, KRTAP11-1, KRTAP13-1, KRTAP17-1, KRTAP19-4, KRTAP19-6, KRTAP19-8, KRTAP20-1, KRTAP20-4, KRTAP21-1, KRTAP21-2, KRTAP23-1, KRTAP25-1, KRTAP26-1, KRTAP27-1, KRTAP4-11, KRTAP4-12, KRTAP4-2, KRTAP5-1, KRTAP5-4, KRTAP8-1, KRTAP9-4, KRTAP9-8, KRTDAP, L3HYPDH, LAIR1, LALBA, LAMP1, LAMTOR2, LAMTOR5, LAT2, LBH, LBX1, LBX2, LCE1F, LCE3A, LCE3B, LCE6A, LCLAT1, LCMT1, LCN10, LCORL, LDHD, LDLRAD3, LDLRAP1, LEAP2, LEMD1, LGALS13, LGALS7, LGALS7B, LGALS9C, LGMN, LHFPL1, LHFPL3, LIN7C, LIPI, LIPJ, LIX1L, LLPH, LMF2, LMNB1, LNP1, LRFN1, LRP10, LRP11, LRP3, LRRC10, LRRC10B, LRRC14, LRRC20, LRRC24, LRRC25, LRRC3, LRRC37A, LRRC38, LRRC39, LRRC58, LRRC63, LRRC69, LRRC74B, LRRC75B, LSM1, LSM10, LSM6, LSM7, LST1, LTA, LTBP3, LTBR, LTC4S, LUC7L2, LY6D, LY6H, LYG1, LYPD6B, LYPLA1, LYPLAL1, LYRM1, LYRM7, LYSET, LYSMD2, LYZL1, LZIC, MAD2L1BP, MAD2L2, MAFG, MAGEF1, MAK16, MAL2, MALSU1, MAN1C1, MANEA, MANEAL, MANF, MANSC4, MAP3K14, MAP7D1, MARCHF4, MARS2, MATCAP1, MATN1, MATN3, MBL2, MBOAT2, MC5R, MCEMP1, MCM5, MCM8, MED11, MED26, MED31, MEIG1, MEIOB, MEOX1, MESP2, METRN, METTL1, METTL15, METTL21A, METTL6, MFAP3, MFGE8, MFSD2A, MFSD2B, MFSD6L, MGARP, MGAT2, MGLL, MGST3, MIDN, MIIP, MIP, MITD1, MLKL, MLN, MLNR, MLST8, MOB2, MOB3C, MOG, MOGAT2, MON1A, MPPE1, MPPED1, MPST, MPV17, MPV17L2, MPZL2, MRM1, MROH6, MRPL10, MRPL14, MRPL22, MRPL27, MRPL30, MRPL33, MRPL39, MRPL42, MRPL47, MRPS16, MRPS23, MRPS28, MRPS30, MRPS34, MRPS7, MRRF, MS4A12, MS4A13, MS4A4E, MS4A6E, MSC, MSMO1, MSMP, MSRB1, MSS51, MT1A, MT1B, MT1E, MT1G, MT1X, MT4, MTFR2, MTHFD2, MTIF3, MTRES1, MTRF1L, MTRFR, MUC19, MVK, MXD3, MXD4, MXRA7, MYADM, MYL11, MYL4, MYL5, MYL7, MYL9, MYOZ2, MYOZ3, MYPOP, MYRFL, MZT2A, MZT2B, N4BP2L1, NAA40, NAB1, NABP2, NAGPA, NANOS2, NANP, NAPSA, NAT16, NBPF15, NBPF8, NCALD, NCLN, NCS1, NDEL1, NDUFA10, NDUFA11, NDUFA3, NDUFAF2, NDUFAF3, NDUFAF4, NDUFB10, NDUFB11, NDUFB3, NDUFB4, NDUFC2, NECAP2, NEDD8, NEK7, NELFB, NEU2, NEURL1, NEUROD2, NFYA, NGB, NHLRC3, NIFK, NINJ1, NIP7, NIPSNAP1, NKAIN1, NKPD1, NLGN4Y, NLRP6, NME4, NMRK1, NNAT, NNMT, NOL7, NOLC1, NOMO3, NOP10, NOPCHAP1, NOXRED1, NPBWR2, NPFF, NPFFR1, NPIPA1, NPIPA8, NPL, NPM2, NPY, NPY4R, NR2F6, NR5A1, NRBF2, NRGN, NRL, NRN1L, NT5C1A, NTAN1, NTF4, NTN3, NTS, NUBP1, NUDC, NUDCD3, NUDT1, NUDT12, NUDT15, NUDT2, NUDT4, NUDT9, NUMBL, NXNL2, NXT2, OAS1, OAT, OAZ2, OAZ3, OCEL1, OCIAD2, OCM2, ODF1, OGFR, OIP5, OMG, ONECUT3, OR10D3, OR10G3, OR10H3, OR11H1, OR13C3, OR14J1, OR14K1, OR1B1, OR1D4, OR1G1, OR1J4, OR1K1, OR1N2, OR2A25, OR2A4, OR2A5, OR2AE1, OR2C1, OR2F2, OR2H2, OR2S2, OR2T5, OR2V1, OR2V2, OR3A3, OR4F5, OR4K13, OR51B2, OR51G1, OR51L1, OR51M1, OR51S1, OR51T1, OR52B6, OR52E2, OR52L1, OR5B2, OR5B21, OR5K4, OR5M10, OR5M8, OR5M9, OR5P3, OR6C4, OR6C68, OR8B3, OR8B8, OR9K2, OR9Q2, ORMDL2, ORMDL3, OSGEP, OSTN, OTOR, OTUB2, OVCA2, OVOL2, OXCT2, OXNAD1, OXTR, P2RX6, P2RY11, P2RY12, P2RY14, PABPC1L2A, PABPN1, PACRGL, PAK1IP1, PALM, PANX1, PANX2, PAOX, PAQR8, PARL, PARM1, PARN, PATE2, PATE3, PAWR, PBLD, PCBD2, PCBP4, PCDH20, PCDH8, PCED1A, PCGF2, PCGF3, PCNP, PCP4, PDIA6, PDK2, PDLIM2, PDXP, PDZD11, PDZD9, PEDS1, PELI1, PELO, PEMT, PEX10, PEX11A, PEX11G, PEX14, PEX39, PFDN4, PGA3, PGAM2, PGAM5, PGAP3, PGAP6, PGC, PGP, PHAX, PHC1, PHF1, PHF10, PHF5A, PHKG2, PHOSPHO1, PHPT1, PIDD1, PIF1, PIGC, PIGH, PIGK, PIGM, PIGP, PIGX, PIGY, PILRA, PIP5KL1, PIRT, PKIB, PKMYT1, PLA2G12A, PLA2G2D, PLA2G2E, PLA2G2F, PLAAT5, PLAC9, PLAGL2, PLEKHB1, PLEKHD1, PLEKHG4, PLEKHJ1, PLEKHO2, PLK5, PLP1, PLSCR1, PMAIP1, PMM1, PNMA1, PNMA6A, PNPLA2, PNPLA3, PNPLA5, POC1A, POLE4, POLR1E, POLR2D, POLR2E, POLR2I, POLR2M, POLR3G, POLR3K, POMT1, PON2, POP4, POU4F3, PPA2, PPBP, PPCDC, PPIAL4A, PPIAL4C, PPIAL4F, PPIB, PPIC, PPIE, PPIF, PPIH, PPIL1, PPIL6, PPP1R14C, PPP1R18, PPP1R27, PPP1R37, PPP2R2D, PPP4R1, PRAC1, PRAC2, PRADC1, PRAMEF5, PRAMEF7, PRAMEF8, PRDM12, PRELID1, PRELID2, PRG2, PRM1, PRM3, PROK1, PROK2, PRPH, PRPSAP1, PRR21, PRR22, PRR29, PRR30, PRR5, PRR7, PRRC1, PRRG3, PRSS22, PRSS23, PRSS50, PSKH1, PSMB3, PSMB5, PSMC1, PSMD7, PSMD8, PSMD9, PSMG4, PSORS1C1, PSPH, PSRC1, PSTPIP2, PTF1A, PTGDR2, PTGES3L, PTGIR, PTGR3, PTH, PTOV1, PTRHD1, PTS, PTTG1IP, PTX4, PUSL1, PWP2, PXT1, PYCR1, PYDC2, QRFP, R3HDM4, RAB15, RAB17, RAB20, RAB26, RAB27A, RAB2A, RAB31, RAB33A, RAB39A, RAB5C, RAB7A, RABAC1, RABIF, RAD1, RAD23A, RAD52, RAET1E, RANBP1, RAP2A, RAP2C, RASD1, RASL10B, RASSF3, RAX, RAX2, RBIS, RBM3, RBM43, RBMS2, RBP2, RCCD1, RCE1, RCSD1, RDH13, RDH14, RDM1, REC114, REEP3, REEP4, RELL2, REP15, RER1, RERGL, REXO4, RFC5, RFK, RFPL4AL1, RFT1, RGCC, RGPD1, RGPD8, RGS11, RHBDD3, RHBDF1, RHBDL1, RHBDL3, RHCE, RHOD, RHOXF2B, RIBC2, RILPL2, RIMS4, RING1, RINL, RIPPLY2, RIPPLY3, RNASE10, RNASE12, RNASE4, RNASE6, RNASE8, RNASEH1, RNASEH2C, RNASEK, RND2, RNF11, RNF121, RNF126, RNF152, RNF181, RNF183, RNF185, RNF216, RNF222, RNF25, ROMO1, RORA, RPA1, RPAIN, RPE, RPF1, RPH3AL, RPIA, RPL11, RPL14, RPL15, RPL17-C18orf32, RPL24, RPL31, RPL35A, RPL37, RPL7A, RPL7L1, RPLP2, RPP14, RPRD1A, RPS10-NUDT3, RPS14, RPS17, RPS18, RPS25, RPUSD1, RRH, RRP36, RRP9, RSPH1, RSPH10B2, RSPH3, RSPH9, RSPO1, RSPO4, RTCA, RTN4R, RTN4RL1, RTP1, RTP2, RTP3, RTP4, RUMY3, RUNDC3A, RWDD2B, RXRB, RYK, S100A12, S100A3, S100A5, S1PR3, S1PR5, SAA2-SAA4, SAAL1, SAC3D1, SACK1H, SAMD1, SAPCD2, SAR1A, SARAF, SARNP, SASH3, SBK2, SCAMP5, SCAND1, SCGB1A1, SCGB1D2, SCIMP, SCNM1, SCO2, SCOC, SCP2D1, SCRT2, SCX, SDF2, SDHAF3, SDHAF4, SEBOX, SEC61B, SEC61G, SEMA3B, SEMA7A, SENP8, SERGEF, SERP1, SERPINB10, SERPINB2, SERTAD1, SERTM1, SETD6, SF3A2, SFRP5, SFXN1, SH2D1B, SH3BP2, SH3RF3, SHB, SHBG, SHF, SHISA2, SHISA3, SHISA5, SIGLEC16, SIGMAR1, SIKE1, SIRT5, SIX3, SKP1, SLC13A5, SLC14A1, SLC15A3, SLC16A13, SLC16A3, SLC16A8, SLC17A1, SLC22A13, SLC25A22, SLC25A24, SLC25A26, SLC25A28, SLC25A33, SLC25A34, SLC25A35, SLC25A40, SLC25A45, SLC25A46, SLC25A51, SLC26A1, SLC2A5, SLC30A6, SLC35A3, SLC35A4, SLC35D2, SLC35D4, SLC35E2B, SLC35E3, SLC35F2, SLC35G4, SLC35G5, SLC35G6, SLC36A4, SLC38A6, SLC39A1, SLC39A2, SLC39A3, SLC39A8, SLC41A2, SLC44A4, SLC50A1, SLC52A1, SLC66A3, SLC75A1, SLX9, SMAD5, SMCO2, SMCO3, SMDT1, SMIM10L1, SMIM13, SMIM15, SMIM20, SMOC1, SMOX, SMPDL3B, SNAPC2, SNAPC5, SNAPIN, SNCA, SNRNP25, SNRNP27, SNRPA1, SNRPB2, SNRPD1, SNRPD3, SNRPE, SNTB2, SNURF, SNX11, SNX20, SNX21, SOWAHB, SOX15, SP5, SP8, SPA17, SPACA4, SPAG8, SPANXN1, SPANXN4, SPATA20, SPATA22, SPATA31E1, SPATA45, SPCS2, SPCS3, SPESP1, SPIN3, SPINK14, SPIRE1, SPMIP2, SPRR2G, SPRY4, SPSB2, SPSB3, SPTSSA, SPTSSB, SPX, SREK1IP1, SRP14, SRP54, SRP9, SRRM3, SRSF12, SRSF5, SRSF6, SSBP1, SSPN, SSR2, SST, SSTR1, SSU72, SSX4B, SSX5, ST6GALNAC5, STARD3NL, STH, STMND1, STOM, STPG1, STRA8, STX12, STX16, STX8, SUCLG1, SULT4A1, SUMF1, SUN3, SUPT4H1, SUSD3, SUSD6, SVIP, SWSAP1, SYF2, SYNDIG1, SYNDIG1L, SYNGR1, SYNJ2BP, TAAR1, TAF12, TAF1D, TAF7, TAF8, TANGO2, TARDBP, TAS2R20, TAS2R30, TAS2R38, TAS2R7, TAX1BP3, TBC1D10A, TBC1D14, TBC1D26, TBC1D30, TBCA, TBPL1, TCAF1, TCAP, TCEA2, TCEAL4, TCTA, TDRP, TECR, TEF, TEKT4, TEKTIP1, TERF2, TEX19, TEX22, TEX29, TGDS, TGFB1I1, TH, THAP11, THAP4, THAP7, THEM4, THOC7, THYN1, TIFAB, TIGD1, TIGD5, TIGD7, TIMD4, TIMM10, TIMM10B, TIMM13, TIMM9, TINF2, TIPE1, TIPE3, TLCD1, TLCD3B, TLDC2, TM2D2, TM4SF19, TM6SF1, TMCO2, TMCO5A, TMED3, TMED6, TMED7-TICAM2, TMEM106C, TMEM109, TMEM11, TMEM116, TMEM125, TMEM126A, TMEM134, TMEM144, TMEM151A, TMEM156, TMEM160, TMEM174, TMEM176A, TMEM179B, TMEM183A, TMEM184C, TMEM186, TMEM191B, TMEM191C, TMEM200B, TMEM202, TMEM205, TMEM218, TMEM232, TMEM237, TMEM253, TMEM254, TMEM255B, TMEM258, TMEM45A, TMEM45B, TMEM52, TMEM52B, TMEM54, TMEM60, TMEM86A, TMEM89, TMEM92, TMEM95, TMEM9B, TMLHE, TMSB10, TMX2, TNFRSF10C, TNK1, TNNI3K, TOLLIP, TOMM20L, TOMM22, TOMM5, TOMM7, TOP6BL, TP53AIP1, TP53I13, TP53INP2, TP53RK, TPD52L1, TPPP3, TPRG1L, TPSG1, TPST2, TPT1, TRABD, TRAIP, TRAPPC6A, TRAPPC6B, TREX1, TRH, TRIB3, TRIM11, TRIM15, TRIM3, TRIM35, TRIM4, TRIM49B, TRIM54, TRIM63, TRIM8, TRIML2, TRIP6, TRMT44, TRNP1, TSACC, TSHB, TSN, TSPAN10, TSPAN13, TSPAN18, TSPAN3, TSPAN31, TSPAN4, TSPAN5, TSPYL6, TSR3, TSSK4, TSTD1, TTC1, TTC12, TTC32, TTC33, TTC6, TTC9B, TTI2, TTLL10, TTLL8, TUBA4A, TUBB6, TUBG1, TUSC2, TVP23A, TWF2, TXNDC9, TXNL4A, TYW5, UBA3, UBAC1, UBE2E2, UBE2G1, UBE2J1, UBE2M, UBE2U, UBE2V2, UBE2W, UBL3, UBL4A, UBQLN2, UBTD1, UBXN1, UCMA, UCN3, UFC1, UGDH, UGT1A5, UNC119, UNC5CL, UPK2, UPK3B, UQCR11, UQCRH, UROD, UROS, USF2, USP17L2, USP50, UTP23, UTP6, UTS2, VAMP5, VBP1, VCX2, VCX3A, VGF, VIP, VIPR1, VKORC1, VPREB3, VPS37B, VPS37C, VPS37D, VRK1, VSTM2A, VSTM2L, VSTM5, VSX1, VSX2, VTA1, VWA1, VWA2, WDR4, WDR41, WDR70, WDR89, WDSUB1, WFDC11, WFDC12, WFDC13, WFDC3, WHAMM, WNT9A, WNT9B, WRAP73, WSB2, XAGE3, XCL2, XG, XKR8, XKR9, YBEY, YIF1A, YIPF2, YIPF3, YPEL1, YRDC, ZBTB12, ZBTB25, ZBTB42, ZBTB48, ZBTB8A, ZC2HC1B, ZC3H10, ZC3H12D, ZC3H4, ZCCHC10, ZCCHC17, ZCCHC9, ZDHHC18, ZDHHC19, ZFP1, ZFP2, ZFYVE27, ZMAT3, ZMAT5, ZNF134, ZNF136, ZNF155, ZNF18, ZNF205, ZNF296, ZNF311, ZNF32, ZNF322, ZNF444, ZNF474, ZNF487, ZNF511, ZNF524, ZNF576, ZNF579, ZNF580, ZNF581, ZNF621, ZNF653, ZNF66, ZNF664, ZNF670, ZNF672, ZNF684, ZNF69, ZNF697, ZNF699, ZNF738, ZNF764, ZNF774, ZNF784, ZNF787, ZNF789, ZNF837, ZNF880, ZNG1B, ZSCAN30
Column: 12920_2021_974_MOESM4_ESM.xls-Table_S5-EARN_an_ensemble_machine_learning_algorithm_to_predict_driver_genes_in_metastatic_breast_cancer

Paper: PMC8105935 (part 1 of 2)
